Paper: PMC5570104
Source: Rummagene, which extracts columns of genes from supplementary tables. Genes are given as human symbols even where the study used another organism, and not in the table's order.

Column: gkx490_supp.docx-1-Oncogene
Caption: We have included the read depth information of the deep sequencing data in the **Supplementary Tables S3–5**  Click here for additional data file
Genes (5): BRAF IDH1 KRAS NRAS PIK3CA
